Paper: PMC7000143
Source: Rummagene, which extracts columns of genes from supplementary tables. Genes are given as human symbols even where the study used another organism, and not in the table's order.

Column: kncl-09-01-1476793.nxml--Unnamed_1
Caption: mutations in genes encoding for DNA repair and DNA maintenance enzymes (Tables 1 and **2**)  Dissection of DNA functions impaired in progeroid syndromes of different origins. Alterations in one or more of the DNA functions, caused by mutations in the genes indicated, result in a premature aging phenotype. DC: Dyskeratosis congenita; WS: Werner syndrome; BS: Bloom syndrome; R-TS: Rothmund-Thomson syndrome; CS: Cockayne syndrome; XP: Xeroderma pigmentosum. Nd: not determinedAltered geneLMNATERT/TERCDKC1AKTIPWRNBLMRECQL4ERCC8/ERCC6SPRTNPOLD1XPA
Genes (9): WRN DKC1 XPA BLM POLD1 AKTIP RECQL4 LMNA SPRTN
